Paper: PMC5012577
Source: Rummagene, which extracts columns of genes from supplementary tables. Genes are given as human symbols even where the study used another organism, and not in the table's order.

Column: pone.0161608.s004.xlsx-PNV_Preg_Down_Confident_txt-Unnamed_1
Caption: 4. These increased and decreased differentially transcribed pregnancy-associated genes are listed in S2 and **S3**  Genes with significantly lower transcription in pregnant samples.List of all pregnancy-associated decreased transcription genes (n = 1482) in P group compared to N, V, and V2 & V3. Gene list includes transcript counts for all samples and p-values and log2-fold change values as measured by Cuffdiff, edgeR, and DESeq for all comparisons.(XLSX)  Click here for additional data file
Genes (1358): AASS, ABCD2, ABI3BP, ACBD7, ACOT6, ACOX2, ACOX3, ACSBG1, ACSL6, ACSM3, ACTN2, ADAM11, ADAM22, ADAM23, ADAMTS12, ADAMTS2, ADAMTS6, ADAMTSL1, ADAMTSL5, ADCY5, ADCY7, ADD2, ADGB, ADGRA2, ADGRA3, ADGRB3, ADGRG1, ADGRL1, ADGRL3, ADH6, ADIPOQ, AFF2, AGMO, AGR2, AGR3, AGTR2, AHI1, AICDA, AK1, AK7, AK8, AK9, AKAP4, AKAP6, AKIP1, AKNA, ALCAM, ALDH1A2, ALDOC, ALKAL2, ALKBH2, AMH, AMZ1, ANGPT4, ANGPTL1, ANKEF1, ANKFN1, ANKMY1, ANKRD42, ANLN, ANO4, ANOS1, ANXA6, AOX1, AP3B2, APBA2, APCDD1, APLP1, AQP4, AR, ARHGAP22, ARHGAP26, ARHGAP44, ARHGEF19, ARHGEF6, ARMC3, ARMH1, ARMH4, ARSI, ARX, ASB2, ASB5, ASB9, ASF1B, ASIC2, ASPG, ASPH, ASPM, ASTN1, ATAD2, ATAD5, ATP10A, ATP10D, ATP2B4, ATP8A2, ATP8B2, ATP8B4, ATRNL1, AUNIP, AURKA, AXIN2, B4GALT6, BARD1, BARX2, BBOX1, BBS12, BBX, BCHE, BCL2, BCL2L15, BEND6, BLM, BNC1, BNC2, BRCA1, BRCA2, BRINP1, BRINP2, BRINP3, BRIP1, BTBD8, BTG4, BTNL9, BUB1, BUB1B, BZW2, C10orf67, C11orf16, C14orf180, C16orf96, C17orf58, C1QTNF1, C1QTNF2, C1orf21, C1orf87, C22orf23, C4orf46, C7orf57, C8orf34, CA3, CABCOCO1, CACNA1A, CACNA1C, CACNA1D, CACNA1G, CACNA1H, CACNA2D1, CACNA2D2, CACNB2, CACNG4, CADM4, CALB1, CALCOCO2, CAMKK1, CAP2, CAPS, CAPS2, CAPSL, CARNS1, CATIP, CAVIN1, CAVIN2, CBFB, CBX2, CC2D2A, CCBE1, CCDC13, CCDC138, CCDC141, CCDC148, CCDC160, CCDC180, CCDC190, CCDC3, CCDC33, CCDC39, CCDC40, CCDC60, CCDC77, CCDC78, CCDC85A, CCDC88A, CCDC89, CCKAR, CCNA1, CCNB1, CCNB2, CCNB3, CCND2, CCNF, CCNO, CD2, CD55, CD83, CDC20B, CDC25A, CDC25C, CDC27, CDC6, CDC7, CDCA2, CDCA3, CDCA7, CDCA7L, CDCA8, CDH11, CDH13, CDH19, CDH2, CDHR3, CDHR4, CDK5RAP2, CDKL4, CDKN2C, CDKN3, CENPE, CENPF, CENPI, CENPL, CENPN, CENPT, CEP112, CEP120, CEP126, CEP128, CEP170, CEP192, CEP250, CEP68, CEP72, CEP83, CEP85, CERCAM, CERKL, CERS1, CERS6, CFAP161, CFAP20DC, CFAP210, CFAP251, CFAP263, CFAP276, CFAP300, CFAP44, CFAP45, CFAP46, CFAP52, CFAP58, CFAP61, CFAP65, CFAP69, CFAP70, CFAP77, CFAP95, CFDP1, CFTR, CGA, CGAS, CHAF1A, CHD1L, CHRNA4, CHST13, CHST15, CHTF18, CIBAR2, CIDEA, CILP, CIMIP1, CIMIP2C, CIMIP5, CIRBP, CIT, CKAP5, CLCN2, CLCN4, CLDN10, CLDN11, CLDN9, CLEC11A, CLMP, CLSPN, CLTCL1, CLTRN, CLVS2, CLXN, CMTM5, CNMD, CNP, CNTLN, CNTN1, CNTN3, CNTRL, CNTROB, COL11A1, COL11A2, COL14A1, COL15A1, COL21A1, COL26A1, COL6A1, COL6A6, COL8A2, COL9A3, CORIN, CPA3, CPAMD8, CPLX2, CPXM2, CPZ, CRACR2A, CRPPA, CSMD2, CSMD3, CSPG5, CSPP1, CUEDC1, CUEDC2, CX3CR1, CXCL12, CXCL14, CXXC4, CXorf58, CYGB, CYP11A1, CYP17A1, CYP19A1, CYP21A2, CYP27C1, CYP2U1, CYP39A1, CYSLTR1, DACT2, DAPL1, DAW1, DBF4B, DCC, DCDC2, DCK, DCLK1, DCTD, DCTPP1, DDAH2, DDHD1, DDIAS, DDIT4L, DDX11, DDX50, DECR1, DENND2A, DENND2B, DEPDC1, DEUP1, DHRS3, DIAPH3, DIPK1B, DIPK2A, DISP1, DKK2, DLEU7, DLG4, DMBT1, DMRT1, DMRT2, DMRTA1, DNA2, DNAAF11, DNAAF4, DNAAF6, DNAH1, DNAH10, DNAH2, DNAH5, DNAH6, DNAH7, DNAH9, DNAI1, DNAI2, DNAI3, DNAI4, DNAI7, DNAJB13, DNAJC27, DNAJC5B, DNMT3L, DNPH1, DOC2B, DOCK10, DPP10, DPP6, DPT, DPY19L2, DPYSL2, DPYSL3, DRC1, DRC10, DRC12, DRC2, DRC5, DRC7, DRC9, DRGX, DSC1, DSN1, DST, DTL, DUSP3, DUT, DYNC2H1, DYNC2I1, DYNLRB2, DYRK3, DZIP1, DZIP1L, E2F1, ECT2, ECT2L, EDA, EDAR, EDARADD, EDNRA, EEF1B2, EFCAB10, EFCAB6, EFEMP1, EFHB, EFHC1, EFHC2, EFNA5, EFR3B, EIF3D, EIF5A2, ELAVL2, ELF5, ELMOD1, EMILIN1, EML1, EML4, EML5, EML6, ENAH, ENC1, ENKUR, ENO2, ENO4, ENPP2, EPB41L2, EPHA3, EPHA4, EPHA8, EPHB1, EPHB2, EPHX1, EPN3, EPSTI1, ERCC6L, EREG, ERI2, ERICH2, ERICH3, ERICH6, ERICH6B, ERMP1, ERVMER34-1, ESPL1, ESR2, ESRRG, ESYT3, EXO1, EXOG, EXTL2, EYA1, EYA2, EYA4, F10, FAIM2, FAM110B, FAM124A, FAM13C, FAM184A, FAM221A, FAM229B, FAM81B, FANCI, FAT3, FAT4, FBXL13, FBXL16, FBXL22, FBXO36, FBXO40, FBXO43, FBXO5, FEZ1, FGD3, FGFR1, FGFR2, FHL2, FILIP1L, FJX1, FKBP7, FLT3, FMNL2, FNDC1, FOLH1, FOXJ1, FOXL2, FOXM1, FRMD4B, FRMPD4, FRRS1, FSD1L, FSHR, FUT9, FXYD1, FXYD2, FZD2, FZD7, G2E3, GABRA4, GABRB2, GADL1, GALNT10, GALNT16, GALNT7, GALNTL6, GARNL3, GAS1, GAS2, GAS2L3, GAS6, GASK1A, GATA4, GCNT1, GDF10, GDF5, GDF7, GEM, GFRA1, GFRA3, GINS2, GINS3, GINS4, GJB7, GLI2, GLI3, GLIPR1L1, GLIPR2, GLT8D2, GMNC, GNA14, GPAM, GPCPD1, GPD2, GPM6A, GPR153, GPR155, GPR34, GPR37, GPR65, GPT, GREB1, GREM2, GRIA2, GRIA4, GRIN2A, GRIN2C, GSG1L, GSN, GSTA4, GSTO2, GTSE1, H1-8, HAND2, HAS3, HDAC11, HDAC2, HDAC9, HDIP1, HES2, HEY2, HLF, HMGB2, HMGN4, HOATZ, HOXA10, HOXA2, HOXA3, HOXA5, HOXA6, HOXA7, HOXC6, HOXD10, HOXD9, HRH4, HROB, HSPA12A, HSPB6, HTR1E, HTRA3, HUNK, IFT122, IFT22, IFT46, IFT54, IGDCC3, IGDCC4, IGFBP4, IGFBP5, IGSF10, IGSF11, IGSF9, IHH, IL16, IL20RA, IL33R, IL7, INHA, INKA2, INPP4B, INSYN2B, IQGAP3, IQSEC3, IQUB, IRF4, IRF8, ITGBL1, ITIH5, ITPR1, ITPRID1, IYD, JPH4, KAT6B, KATNAL1, KAZALD1, KBTBD12, KCNA5, KCNAB1, KCNB1, KCND2, KCND3, KCNG1, KCNH2, KCNIP3, KCNIP4, KCNJ12, KCNK15, KCNK16, KCNMA1, KCNMB1, KCNN2, KCNQ3, KCNRG, KCNS3, KCTD1, KCTD16, KCTD17, KCTD3, KCTD8, KHDRBS2, KIAA0408, KIAA1755, KIF11, KIF13A, KIF14, KIF15, KIF18B, KIF20A, KIF20B, KIF22, KIF23, KIF24, KIF27, KIF2C, KIF3C, KIF6, KIF9, KIFC1, KIRREL3, KIT, KLHDC8B, KNL1, KNSTRN, KNTC1, KPNA7, KRT28, KRT7, KY, KYAT3, LAD1, LAMA4, LAMC3, LANCL1, LANCL3, LARP6, LARS2, LBR, LCA5L, LCN2, LCP1, LCTL, LDHB, LEP, LEPR, LGI1, LHCGR, LHFPL1, LHX9, LIN7A, LINGO1, LIX1L, LMNB2, LMNTD1, LMX1A, LNPEP, LPAR4, LPAR5, LPCAT2, LPL, LRCH2, LRFN5, LRP11, LRP1B, LRP2BP, LRRC17, LRRC23, LRRC27, LRRC3B, LRRC43, LRRC4B, LRRC61, LRRC9, LRRK1, LRRK2, LRRN1, LSAMP, LTBP1, LTBP4, LUZP2, LZTS1, MAD2L1, MAEL, MAK, MAOA, MAP2, MAP2K6, MAP3K19, MAP7D2, MAPDA, MAPK15, MAPK7, MATN2, MBL2, MBP, MC5R, MCC, MCM10, MCM2, MCM3, MCM4, MCM6, MCM7, MCM8, MDH1B, MDN1, ME2, MED12L, MEF2C, MEGF6, MEI1, MEIG1, MEIS2, MELK, MEPE, METAP1D, METRN, METTL24, MEX3B, MFAP4, MFSD2A, MICALL2, MID1, MIMS2, MKI67, MKS1, MKX, MLH1, MLLT6, MMP13, MMP17, MMS22L, MN1, MNS1, MORN5, MOXD1, MPP3, MPZ, MRGPRF, MRPS9, MSLN, MSRB2, MTCL1, MTR, MUC4, MXRA5, MYB, MYBL1, MYBL2, MYCBPAP, MYH10, MYH11, MYL2, MYLK, MYO3B, MYOM1, NAB1, NAPB, NCAM1, NCAM2, NCAPD2, NCAPG, NCAPG2, NCAPH, NCOR2, NDC80, NDNF, NDP, NEBL, NECAB1, NECAB3, NECTIN1, NEIL2, NEIL3, NEK2, NELL1, NES, NETO2, NFIX, NGB, NGFR, NHS, NKD1, NLGN4X, NLRP1, NMB, NME9, NMRAL1, NMT2, NOL4, NOS1, NOTCH2, NOTCH3, NOVA1, NPHP4, NPTX2, NPY5R, NR2F1, NR2F2, NR4A3, NR5A1, NRSN2, NRXN1, NTF3, NTN5, NTNG2, NTRK2, NTRK3, NTSR1, NXPE3, OAS3, OBI1, ODAD2, OGN, OLFM1, OLFM2, OLFM4, OLFML1, ORAI2, OSBPL6, OSTN, OTOG, OTOGL, OXER1, P2RY14, P3H3, P3H4, PABPN1L, PACSIN1, PAK1, PALMD, PANX1, PAPSS1, PAQR4, PARD6G, PARP1, PASK, PATL2, PCDH10, PCDH18, PCDHAC2, PCGF2, PCLAF, PCLO, PCNX4, PCOLCE, PCSK4, PCSK6, PCYT1B, PDE10A, PDE1A, PDE4A, PDE5A, PDE9A, PDGFA, PDGFC, PDGFRA, PDGFRL, PDLIM3, PDLIM4, PDYN, PELI2, PENK, PFN2, PGAM2, PGBD5, PGM2L1, PGR, PHF19, PHF7, PHGDH, PHKG1, PI15, PI16, PIERCE1, PIF1, PIH1D2, PIK3R5, PIP4K2B, PIWIL1, PKDCC, PLA2G4E, PLA2R1, PLCB4, PLCG2, PLCH1, PLCH2, PLD4, PLD5, PLEKHA2, PLEKHB1, PLEKHG4, PLIN1, PLIN4, PLK1, PLK4, PLP1, PLS1, PLXDC2, PLXNA4, PM20D1, PNCK, PNLDC1, PNPLA1, POC1B, POFUT3, POLE, POLH, POLI, POLR3B, POU3F3, PPFIA4, PPIC, PPM1E, PPP1R12A, PPP1R12B, PPP1R1B, PPP1R3B, PPP1R42, PPP2R2C, PPT1, PRDM5, PRELP, PRICKLE1, PRIMA1, PRKCA, PRKD1, PRKG1, PRKRA, PRLR, PRMT8, PROS1, PROX1, PRR11, PRR35, PRSS16, PSAT1, PSIP1, PTCH1, PTGDR2, PTGDS, PTGIS, PTK7, PTPDC1, PTPRQ, PYGO1, RAB34, RAB9B, RACGAP1, RAD51C, RAMP3, RAPGEFL1, RARRES2, RASD1, RAX, RBBP8NL, RBFOX1, RBM24, RBP1, RCC1, RCN1, RECK, RECQL4, REEP2, REM1, RERG, RET, RFC5, RFTN2, RFX2, RGMA, RGS10, RGS12, RGS4, RGS5, RGS6, RGS7, RHCG, RIBC1, RIMKLB, RIMS4, RIT2, RLBP1, RNF180, RNF32, RNFT2, ROBO1, ROPN1L, ROR1, RPL22, RPL23, RPL3, RPL30, RPL35, RPRML, RPS20, RPS24, RPS27, RPS6KA2, RPS8, RPS9, RRAD, RSPH14, RSPH3, RSPH4A, RSPO1, RSPO2, RSPO3, RTKN2, RTTN, RUNX1T1, RWDD2A, RXRG, S1PR3, SACK1D, SACS, SAMSN1, SARM1, SAXO2, SAXO4, SCG5, SCML2, SCN2B, SCUBE1, SDK1, SDR16C5, SEMA3A, SEMA3C, SEMA3D, SEMA3G, SERPINB10, SERPINB12, SERPINB5, SERPINE2, SERTAD4, SFMBT2, SFRP2, SGCA, SGK2, SGO2, SGSM1, SH3BGR, SH3GL3, SH3PXD2B, SHC4, SHISA2, SKA1, SKA3, SLC1A4, SLC22A1, SLC22A16, SLC22A3, SLC25A21, SLC26A3, SLC26A5, SLC26A7, SLC2A10, SLC35F3, SLC39A14, SLC45A2, SLC4A11, SLC60A1, SLC6A4, SLC7A2, SLC8A1, SLC9A5, SLCO2B1, SLCO6A1, SLIT2, SLITRK6, SMAD9, SMARCA1, SMARCD3, SMC2, SMO, SMOC2, SNAP25, SNCB, SNCG, SNTA1, SNTN, SNX19, SNX31, SOBP, SORCS2, SOX11, SPAG16, SPAG17, SPAG6, SPATA18, SPATA6, SPATA6L, SPATS2, SPC24, SPC25, SPDL1, SPEF2, SPEG, SPHKAP, SPOCK1, SPOCK3, SPON2, SPTBN4, SPTSSB, SRGAP3, SRPX, SRPX2, SSBP2, SSC4D, SSPN, SSTR2, ST6GAL1, STAG3, STAR, STARD6, STARD9, STK31, STK33, STMN2, STMND1, STOML3, STON2, STOX1, STX1B, SUGP2, SULF1, SULT2B1, SUN3, SUV39H2, SV2A, SV2C, SVEP1, SYCP2, SYNC, SYNE1, SYNGAP1, SYNM, SYNPO2, SYT12, SYT2, SYT6, SYT9, TACC3, TACR1, TAFA2, TAGAP, TANC1, TANGO6, TBX18, TBX2, TCF19, TCF21, TCF23, TCF4, TCF7, TCFL5, TCHP, TDRD1, TDRD12, TDRKH, TECTB, TEKT2, TENM2, TENM3, TENT5C, TFAP4, TFF2, TGFB2, TGFBR3, THBS2, THBS4, THEM5, THNSL2, THSD7B, THY1, TIAM2, TICRR, TIPE1, TIPE3, TLL1, TLN2, TMEM132C, TMEM132D, TMEM132E, TMEM200A, TMEM67, TMEM71, TMEM74, TMLHE, TMOD1, TMPRSS4, TMTC4, TNFAIP6, TNFAIP8, TNFRSF18, TNFRSF19, TNFSF12, TNNC2, TNNI3, TNS4, TNXB, TOGARAM2, TOP2A, TPPP, TPPP3, TPX2, TRAF3, TRAF5, TRAIP, TRANK1, TRDN, TRERF1, TRIM35, TRIM44, TRIM9, TROAP, TSGA10, TSHZ3, TSNARE1, TSNAXIP1, TSPAN1, TSPAN11, TSPOAP1, TTBK2, TTC12, TTC21B, TTC23L, TTC29, TTC34, TTC8, TTF2, TTK, TTLL10, TTLL6, TTLL7, TTLL9, TUBE1, TWSG1, TYRO3, UBE2C, UBE2T, UBE2U, UBXN11, UGGT2, UNC5D, UNCX, UNG, UPK1B, USP13, USP35, UST, VCAN, VDR, VIT, VLDLR, VPS13A, VRK2, VSIG2, VSTM2B, VTCN1, VWA3A, VWA7, WASF1, WASF3, WDFY4, WDR27, WDR46, WDR76, WDR90, WDR93, WEE2, WHRN, WIPF3, WNT7A, WSCD2, WT1, XRRA1, ZAN, ZBBX, ZBTB7C, ZC4H2, ZDHHC14, ZEB2, ZFHX4, ZFR2, ZKSCAN2, ZMYND12, ZNF365, ZNF367, ZNF385D, ZNF451, ZNF469, ZNF507, ZNF512B, ZNF541, ZNF697, ZP1, ZRANB3, ZSWIM2, ZWILCH

Column: pone.0161608.s003.xlsx-PNV_Preg_Up_Confident_txt-Unnamed_1
Caption: group (Fig 4). These increased and decreased differentially transcribed pregnancy-associated genes are listed in **S2**  Genes with significantly higher transcription in pregnant samples.List of all pregnancy-associated increased transcription genes (n = 932) in P group compared to N, V, and V2 & V3. Gene list includes transcript counts for all samples and p-values and log2-fold change values as measured by Cuffdiff, edgeR, and DESeq for all comparisons.(XLSX)  Click here for additional data file
Genes (782): AASDH, ABCA2, ABCC11, ABCC2, ABCG1, ABHD3, ABHD6, ACP3, ACSL5, ADAMTS1, ADAMTS3, ADAMTS4, ADAMTS7, ADAMTSL4, ADGRV1, ADIPOR2, ADM, ADM2, ADORA2A, ADRA2C, AFM, AFP, AGTRAP, AK4, ALDH18A1, ALDH1B1, ALDH8A1, ALPK3, ALPL, ALS2CL, AMER2, AMN, ANGPT2, ANGPTL6, ANGPTL7, ANKH, ANKRD1, ANXA3, AP1S3, APOA1, APOA2, APOA4, APOA5, APOC1, APOLD1, APOM, AQP7, AQP8, ARG1, ARL15, ARL6IP5, ARRDC2, ARRDC4, ASAH1, ASPHD2, ASPRV1, ATG4D, ATP11A, ATP13A4, ATP1B2, ATP6AP1, ATP6V0A4, ATP6V0B, ATP6V1B1, ATP6V1C2, ATP7B, B3GNT5, B3GNT7, B4GALT3, BAMBI, BCAT1, BCL7A, BCO1, BDNF, BHLHA15, BHMT, BHMT2, BKGD, BMF, BMP3, BRI3, BSG, BTBD3, C6orf163, C6orf58, CA12, CALB2, CAMK1D, CARD10, CATSPERG, CAV3, CBLN3, CCDC198, CCN2, CCN4, CCNG1, CCNG2, CD164, CD274, CD47, CD59, CD99L2, CDH16, CDH17, CDH24, CDH3, CDHR2, CDK18, CDKN1A, CDO1, CDX2, CEBPB, CEBPD, CEL, CERS2, CHAC1, CHI3L1, CHI3L2, CHPT1, CHRM2, CIB3, CIDEC, CILP2, CISD2, CITED2, CITED4, CLCN5, CLDN6, CLEC4G, CLIC6, CLSTN1, CLU, CNPY4, CNTN5, COL9A1, COLGALT2, CPA4, CPEB2, CPM, CPS1, CPT1A, CPVL, CRACD, CREB3L1, CREG1, CRIM1, CRISPLD1, CRYAB, CSGALNACT2, CSTB, CTNNAL1, CTSA, CTSH, CTSZ, CTTNBP2, CXXC5, CYBB, CYP26A1, DAG1, DAO, DCXR, DENND1C, DIPK2B, DLL4, DLX3, DMTN, DNASE1L2, DOK7, DPP4, DPYS, DPYSL5, DR1, DSEL, DUSP26, DUSP5, DUSP6, DYDC2, ECM1, EDEM3, EFNA1, EGFL8, EGFR, ELL2, ENDOU, ENPP1, ENPP3, ENTPD2, ENTPD5, ENTPD8, ENTREP3, EPAS1, EPB41L4B, EPB41L5, EPB42, EPOR, EPS8, EPS8L3, ERBB3, ERBB4, ERMAP, ERRFI1, ESM1, ETNPPL, EVA1B, EXOC3L2, F13B, F2RL1, F3, F7, F9, FABP1, FABP2, FADS3, FAM107B, FAM110C, FAM151A, FAM32A, FAM3C, FBLN1, FBXO41, FBXO7, FCER2, FERMT1, FFAR4, FGA, FGB, FGF9, FGFR3, FGG, FGL1, FICD, FLT1, FMO2, FN1, FNDC3B, FNDC4, FRMPD1, FUCA2, FURIN, FZD5, GABARAPL2, GABRP, GADD45A, GADD45B, GALR3, GAMT, GATM, GBA1, GCAT, GCDH, GCH1, GCHFR, GCLC, GCM1, GDPD5, GIPC3, GJA1, GJA5, GJB1, GJB3, GJB4, GLDC, GLRX, GLT1D1, GLTPD2, GLUL, GM2A, GNAI1, GNE, GPLD1, GPR160, GPRC5C, GPX1, GPX3, GRAMD1A, GRB7, GREM1, GRN, GRSF1, GRTP1, GSR, GTF2H5, GUCA2B, GUSB, HAAO, HAND1, HAVCR1, HBEGF, HEBP1, HEXB, HHIP, HIF1A, HKDC1, HMGCS2, HNF1A, HNF1B, HNF4A, HOXB6, HOXB7, HPD, HPGD, HPN, HSD17B11, HSPB8, HSPG2, HTR1B, HTR2A, HYAL2, IER3, IFI30, IFITM5, IGF1R, IGF2BP1, IGF2BP3, IGFBP1, IGFBP3, IGFBPL1, IL10, IL10RA, IL17A, IL1A, IL1R2, IL1RAP, IL4I1, IL6, IL6R, IL6ST, IMMP2L, INPP5J, IRAK2, IRS2, ISG20, ITGA2B, ITPRID2, JMY, KANK3, KAT2B, KCNE3, KCNIP1, KCNK3, KCNK6, KEL, KIF12, KIF21B, KLF1, KLF13, KLF15, KLF9, KLHDC7A, KLKB1, KLRG2, KRT18, KRTCAP3, LAMC1, LAMP1, LAMTOR3, LAT, LATS2, LCAT, LDB3, LFNG, LGALS2, LGMN, LGSN, LHFPL5, LIMA1, LIPC, LLGL2, LMAN1L, LMTK2, LOX, LPAR3, LRAT, LRP10, LRP2, LRRC7, LSR, LY96, LYPD6B, LYVE1, MAB21L2, MAB21L3, MAFF, MAGI1, MAMDC4, MAP3K8, MAPK4, MARVELD3, MB21D2, MBOAT1, MCCD1, MDFIC, MDM2, MELTF, MET, MFAP3L, MFGE8, MFHAS1, MFNG, MGLL, MIDN, MIOX, MLN, MMP27, MMP7, MOB3C, MOCS2, MOGAT1, MOGAT3, MREG, MSX1, MUC1, MUC13, MXD1, MXD3, MYBPC3, MYL4, MYO15B, MYOZ2, NABP1, NACC2, NADK, NAGA, NAGPA, NCKAP5, NCMAP, NDST4, NEDD9, NELFCD, NEU1, NFIL3, NHERF1, NIPA1, NKX2-3, NOPCHAP1, NOS3, NOXA1, NPC1, NPC1L1, NPL, NR0B1, NR1H4, NR2F6, NRTN, NT5DC4, NTN3, NTN4, NUPR1, OAT, OCLN, ODAM, OPHN1, OSBPL3, OSMR, OTC, OVOL2, OXTR, PADI2, PAH, PAPSS2, PATJ, PAX1, PAX8, PAXX, PC, PCK1, PDCD1LG2, PDE6C, PDIA5, PDLIM1, PDSS2, PDZK1, PFDN1, PGAP6, PGF, PGPEP1, PHYHD1, PIGR, PIGZ, PIM3, PISD, PITX2, PKD2, PLA2G10, PLA2G12B, PLA2G15, PLA2G2E, PLA2G4A, PLAT, PLBD1, PLCL1, PLEKHB2, PLEKHG3, PLEKHJ1, PLET1, PLIN2, PLLP, PON3, PPARD, PPARGC1A, PPM1H, PPP1R15B, PPP1R1C, PRCP, PRDM1, PREP, PRKAG3, PRKCD, PROM1, PRPH, PRR18, PRSS36, PRSS8, PRXL2A, PTGER4, PTGES, PTGS2, PTH, PTH1R, PTP4A1, PTPRJ, PTPRR, PTX3, PVALB, PVR, PXDC1, PYGM, R3HDML, RAB42, RAB43, RANBP3L, RASEF, RASSF6, RBBP9, RBMS3, RBP4, RCAN1, RDH10, RDH8, RGCC, RGS16, RHOBTB3, RHOU, RHPN2, RIDA, RIPK2, RNASEL, RNF114, RNF122, RNF130, RORC, RPS6KA1, RTN4, RUFY4, RUNX1, S100A6, SALL1, SAT1, SATB2, SBK3, SBNO2, SBSPON, SCGB3A2, SCN2A, SCRN1, SDC4, SDCBP2, SDS, SEC23B, SEC62, SELENOP, SELENOS, SEMA4C, SEMA4F, SEMA6A, SEMA6C, SEMA6D, SEMA7A, SERP1, SERP2, SERPINA1, SERPINA10, SERPINA11, SERPINB2, SERPINB7, SERPINC1, SERPIND1, SERPINE1, SERPINF2, SESN2, SETD6, SEZ6, SGK1, SH2D3A, SH3RF1, SH3TC1, SHISA4, SHISAL1, SIGLEC1, SKAP1, SLC10A2, SLC11A2, SLC12A1, SLC13A3, SLC15A1, SLC16A1, SLC16A12, SLC16A5, SLC16A9, SLC17A5, SLC18A2, SLC1A1, SLC1A2, SLC22A23, SLC22A6, SLC25A13, SLC25A33, SLC26A1, SLC26A4, SLC27A5, SLC28A1, SLC2A1, SLC30A1, SLC30A2, SLC31A1, SLC31A2, SLC35A1, SLC35E3, SLC35F6, SLC39A8, SLC39A9, SLC3A1, SLC3A2, SLC41A2, SLC43A1, SLC43A3, SLC44A4, SLC45A3, SLC45A4, SLC49A3, SLC4A1, SLC5A11, SLC5A5, SLC5A6, SLC66A1, SLC6A9, SLC7A4, SLC7A5, SLC7A9, SLC9A2, SLCO2A1, SMAD6, SMPD1, SNAI3, SNX22, SOCS1, SOCS3, SOD3, SPAM1, SPIC, SPINT2, SPOUT1, SPRY4, SPTA1, SSH2, SSTR1, ST14, ST8SIA2, ST8SIA6, STAB2, STARD10, STARD8, STC1, STK10, STK17B, STK3, STK40, STRIP2, STX3, SUCO, SUSD6, SYNJ2, TAC3, TACSTD2, TAFA4, TAL1, TAMALIN, TAT, TBC1D20, TBC1D22B, TBX20, TC2N, TCN2, TEX264, TFCP2L1, TG, TGFBR2, THOC7, THSD4, TIFAB, TIMP1, TIMP3, TINAG, TINAGL1, TIPARP, TM6SF2, TMEM169, TMEM170B, TMEM174, TMEM178A, TMEM184B, TMEM207, TMEM229A, TMEM267, TMEM37, TMEM38B, TMEM47, TMEM72, TMEM82, TMEM86A, TMEM88, TMEM9, TMEM92, TMEM9B, TMPRSS11F, TMPRSS13, TNC, TNF, TNFAIP3, TNFRSF12A, TNFSF10, TOP3B, TOR2A, TOR4A, TPD52, TPI1, TPP1, TPST2, TRAF4, TRIB1, TRPV5, TRPV6, TSC22D1, TSC22D2, TSPAN33, TTC13, TTC24, TTR, TUBAL3, TUBB1, TXNDC11, TXNRD1, UBASH3B, UBD, UBE2H, UBE2QL1, UCK2, UGT8, ULK2, UPK3A, UPP1, USP50, USP53, VAT1L, VAV3, VEGFA, VGLL3, VIL1, VOPP1, VSTM5, VTN, WDR88, WFDC2, WNT11, WNT4, XBP1, XPR1, YJEFN3, ZDHHC8, ZDHHC9, ZFP36, ZPLD1

Column: pone.0161608.s006.xlsx-Sheet1-S5_Table
Caption: These reference genes were chosen based on relatively consistent transcription across Illumina data samples (**S5 Table**)  Primers used in qPCR reactions and their properties.(XLSX)  Click here for additional data file
Genes (7): CD46, CD59, IL6, LAMP1, LUM, TBP, YWHAZ
